Source: Rummagene, which extracts columns of genes from supplementary tables. Genes are given as human symbols even where the study used another organism, and not in the table's order.

Genes (9): ABCB1, ABCC2, ABCC4, ABCG2, ERCC2, GSTP1, MTHFR, TYMP, TYMS
Column: Table1.docx-1-Gene

Paper: PMC12331468
